Source: Rummagene, which extracts columns of genes from supplementary tables. Genes are given as human symbols even where the study used another organism, and not in the table's order.

Genes (9): CRK HDAC2 HPRT1 KNDC1 NEFL NRP2 PTF1A PTK7 TOP2B
Column: ijms-21-04867.nxml--Gene
Caption: associated biological processes and strongest relevance to neural differentiation and development is given in **Table 2**  Highest number of associated biological process and strongest relevance to neural differentiation and developmentCRKKNDC1BIPPTK7HDAC2NFLNRP2CK5P2HPRTPACACADH2RASHTOP2B

Paper: PMC7402296
